Gene lists read by software from the paper's tables and supplementary files (Rummagene). Names were converted to human gene symbols, whatever the organism studied; row order is not kept.

Genes (8): A4GALT ABCD1 ALDH2 AVP ENO2 GAPDH PDC TPI1
Column: srep44671.nxml--Gene
Caption: By mapping genes to pyruvate metabolism pathways, a total of 268 unigenes were found (**Table 1**)  Acetaldehyde metabolism-related genes expression undergoing natural and water-treated de-astringencyUpHXKPGIPFKALDTPIGAPDHPGKPGAMNSEPKPDCADHALDH2

Paper: PMC5356345
